Paper: PMC9564215
Gene lists read by software from the paper's tables and supplementary files (Rummagene). Names were converted to human gene symbols, whatever the organism studied; row order is not kept.

Column: pnas.2203480119.sd02.xlsx-OVCAR-5_SCD_KD_cultured_in_low-hgnc_symbol
Genes (1326): ABCA1, ABCA10, ABCA13, ABCA4, ABCB4, ABCD2, ABCG1, ABHD17C, ABHD4, ABLIM3, ACE, ACHE, ACO1, ACOT1, ACOT4, ACOX1, ACOX2, ACP3, ACSL1, ACSL5, ACSM3, ACSS1, ACSS2, ACY3, ADAM22, ADAM28, ADAMTS16, ADAMTS2, ADARB1, ADCY5, ADCY7, ADD3, ADGRF1, ADGRF5, ADGRG2, ADGRG6, ADH1C, ADISSP, ADM2, ADORA1, ADPRH, ADRA2B, AEN, AFF1, AGMO, AGT, AIFM2, AIMP2, AIRIM, AJUBA, AK4, AKAP17A, AKNA, AKR1B10, AKR1C1, AKR1C2, ALDH1A1, ALDH1B1, ALG2, ALKBH3, ALOXE3, ALPP, AMBP, AMDHD2, AMN, AMOT, AMPD3, AMY2B, ANGPT1, ANK3, ANKH, ANKRD13B, ANKRD16, ANKRD2, ANKRD36C, ANO1, ANO2, ANO3, ANO6, ANTXR1, ANXA3, ANXA8, ANXA8L1, AP1M2, AP5S1, AP5Z1, APBA1, APLP1, APOC1, APOE, APOL3, APOM, APP, ARAP2, ARC, ARHGAP39, ARHGDIB, ARHGEF2, ARHGEF4, ARHGEF40, ARID3B, ARL10, ARL6IP5, ARLN, ARMH4, ARRDC4, ASIC1, ASPH, ATAD3A, ATAD3B, ATAD3C, ATF3, ATF5, ATG101, ATOH8, ATP1B1, ATP6V0A4, ATP8B2, ATP9A, AUTS2, AVEN, AVPI1, AXL, AZIN1, B3GALT5, B4GALNT3, B4GALT2, BASP1, BATF, BATF2, BBC3, BCAM, BCAS1, BCHE, BCO1, BCO2, BEND7, BEST1, BEST3, BHLHA15, BICDL1, BLOC1S3, BMP1, BMP6, BMPER, BMPR1B, BOC, BOD1, BPNT2, BTBD3, BYSL, C10orf143, C11orf21, C11orf71, C17orf113, C1S, C2CD4A, C3, C3orf80, C5orf15, C6orf120, C6orf132, CA12, CA2, CA8, CABLES1, CACHD1, CACNA1D, CACNA1G, CACNA2D4, CACNB1, CAD, CADM4, CALCRL, CAMK2N1, CAMKMT, CAPN6, CARS1, CASZ1, CATSPER2, CAVIN1, CAVIN2, CAVIN3, CBARP, CBLB, CBR4, CBS, CBX4, CBX5, CCDC163, CCDC198, CCDC30, CCDC80, CCDC86, CCDC9B, CCL5, CCN2, CCNB1IP1, CCNYL1, CCPG1, CCRL2, CCSER1, CD177, CD24, CD274, CD302, CD47, CD59, CD9, CDC20, CDC25B, CDC42BPA, CDC42EP3, CDC50B, CDCA8, CDK18, CDK4, CDKN1A, CDON, CDR2L, CEACAM1, CEACAM6, CEBPB, CEMIP, CEMIP2, CENPB, CEP19, CEP250, CEP41, CERS6, CFAP418, CFH, CFP, CFTR, CGNL1, CHAC1, CHCHD7, CHD5, CHD7, CHDH, CHGA, CHN2, CHRD, CHRM3, CHST11, CHST3, CHST4, CIMIP2C, CLDN10, CLDN11, CLDN2, CLGN, CLIC5, CLUH, CMKLR2, CMTM6, CMTM7, CNGA1, CNN1, CNTN1, CNTNAP3, CNTNAP3B, COBLL1, COL13A1, COL14A1, COL6A3, CP, CPA4, CPEB2, CPM, CPNE7, CPQ, CPVL, CRB2, CREB3L1, CREG1, CREG2, CRIP2, CRLF1, CRYBG1, CRYBG2, CRYM, CSF2RA, CST1, CST4, CTH, CTIF, CTNNB1, CTNS, CTPS1, CTSO, CXCL14, CXCL2, CYP24A1, CYP26A1, CYP2B6, CYP2E1, CYP3A5, CYP4F11, CYP4F3, CYTH3, DACH1, DAGLB, DCAF4, DCHS2, DDC, DDIT3, DDX49, DECR1, DEPDC1B, DEPP1, DEPTOR, DHCR7, DHRS9, DHX37, DKK1, DKK3, DLGAP4, DLX2, DMBT1, DMKN, DNAH1, DNAJB5, DNAJB9, DNMBP, DOCK2, DOCK8, DOHH, DPAGT1, DPH2, DPP4, DPY19L4, DPYD, DUS3L, DUSP1, DUSP14, DUSP19, DUSP4, DUSP6, DUSP8, DVL2, DYSF, EBNA1BP2, ECM1, EDA, EDAR, EDEM2, EDN1, EDN2, EEF1A2, EEF2KMT, EFEMP2, EFNA5, EFNB2, EFR3B, EGF, EGLN3, EGR1, EHF, EIF4EBP1, EIF5A2, EIF6, ELL2, EMILIN2, EML4, EMX1, ENG, ENPP1, ENTR1, ENY2, EOGT, EPHA10, EPHA3, EPHA4, EPHA6, EPHA7, ERAP1, ERBB3, ERGIC2, ERICH5, ERMP1, ERN1, ERRFI1, ERV3-1, ERVFRD-1, ESRP1, ETFRF1, ETS2, ETV1, ETV5, EVC, EVI2B, EXOC2, EXOC3L4, EXOSC6, EYA4, F10, F13A1, F2R, F2RL1, F2RL2, F3, F5, F8, FABP4, FADS3, FAHD1, FAM107B, FAM110C, FAM13A, FAM168A, FAM241A, FAM53B, FAM86B1, FAM8A1, FANCE, FAR2, FAS, FASN, FAT1, FBXO27, FCGBP, FCRL2, FGB, FGF18, FGF19, FGFBP1, FGFR4, FHDC1, FHL1, FICD, FJX1, FKBP11, FLNC, FLRT3, FNDC3B, FNDC4, FOLR1, FOSL1, FOSL2, FOXJ1, FOXO1, FOXO6, FOXP1, FREM2, FRMD4A, FRMD4B, FSTL3, FSTL4, FTH1, FTL, FTSJ1, FXYD2, FYN, G0S2, G6PD, GAB2, GALNT18, GALNT4, GALNT5, GAREM2, GAS6, GASK1B, GATA2, GBP2, GBP4, GCC1, GCLC, GCLM, GCNT3, GDA, GDF15, GEM, GEMIN4, GET4, GFOD1, GJB2, GJB3, GLA, GLI2, GLP2R, GMFG, GMPPA, GMPPB, GNAZ, GNG2, GNG7, GNPDA1, GNRH1, GOLM1, GPC6, GPHN, GPM6A, GPNMB, GPR160, GPRC5B, GPRIN2, GRB10, GRB14, GRIN2A, GSDMB, GSDME, GSG1, GSTM3, GSTM4, GTF2IRD1, GTF2IRD2, GTPBP2, GUCY1A1, GUCY1B1, H2AC11, H2AC6, H2BC21, H2BC5, H3-3A, H3C6, HBEGF, HCAR1, HCN1, HCN2, HCN4, HDAC9, HECW1, HERC5, HERPUD1, HES4, HIC1, HID1, HIPK2, HKDC1, HM13, HMCN1, HMGA2, HMOX1, HNF1A, HNF4G, HNMT, HOXB3, HOXB4, HOXB5, HOXB6, HOXB8, HPS3, HS3ST1, HSD11B2, HSD17B2, HSPA12A, HSPA5, HTRA1, HYOU1, ID1, ID3, IFI44, IFI44L, IFITM1, IFRD1, IGF2, IGF2BP1, IGFBP5, IGFBP6, IKZF2, IL13RA1, IL17RB, IL17RD, IL18R1, IL1R1, IL20RB, IL21R, IL2RB, IL32, IL4I1, IL7, IMP4, INHBA, INHBE, INKA2, INPP5K, INSR, IQGAP2, IRF5, IRS1, ISG20, ITGA1, ITGA10, ITGA11, ITGA6, ITGAM, ITGB3, ITGBL1, ITM2A, ITM2B, ITPKA, ITPKC, ITPR1, ITPRID2, JAKMIP2, JDP2, JUN, JUND, KCNAB2, KCNE3, KCNH2, KCNJ3, KCP, KCTD15, KCTD6, KCTD9, KDM5A, KIAA1549L, KIF12, KIF17, KISS1, KLF11, KLF15, KLF4, KLHDC7B, KLHL21, KLHL27, KLHL3, KLK10, KRAS, KRT16, KRT19, KRT23, KRT4, KRT5, KRT7, KSR1, L1CAM, L3HYPDH, LAD1, LAMA1, LAMB3, LAMC1, LAMC2, LAMP3, LAPTM4B, LAPTM5, LARP6, LASP1NB, LBHD1, LDHA, LEMD1, LETM1, LFNG, LGALS2, LGALS8, LGR4, LIMS1, LIN7A, LIPH, LMBR1, LMBRD1, LMO4, LNX1, LONP1, LPAR5, LRATD2, LRFN4, LRIG1, LRP11, LRP2BP, LRP5, LRP6, LRRC37B, LRRC49, LRRC59, LRRN1, LRRN4, LSS, LTBP1, LURAP1L, LXN, LYPD1, LYPD6B, LYZ, LZTS3, MACC1, MACIR, MAFF, MAFK, MAGI1, MAML2, MAML3, MAN1A1, MANSC1, MAP2, MAP3K10, MAP3K5, MAP7, MAP7D1, MAP9, MAPK8IP2, MARCHF4, MARCKSL1, MARS2, MAST4, MAT2A, MATN2, MAX, MAZ, MB21D2, MCAM, MCMDC2, MCOLN1, ME1, MED10, MEF2C, MEGF9, MEIS1, MEIS2, MELTF, METTL1, MFNG, MFSD2A, MGAM, MGAM2, MICAL2, MID1IP1, MIIP, MILR1, MLEC, MMD, MMP15, MMP24, MMP7, MMRN2, MN1, MPC1, MPV17L2, MPZL2, MR1, MRAP2, MRM1, MRM3, MRPL12, MRPL41, MRPS24, MRTO4, MS4A8, MSANTD3, MSI2, MSTO1, MSX1, MSX2, MTFP1, MTFR2, MTSS1, MUC13, MVD, MXRA5, MYBBP1A, MYC, MYLK, MYO6, MYO7B, MYOM3, NAA16, NALCN, NALF2, NAMPT, NANOS1, NANS, NAV3, NBPF20, NCALD, NCAM1, NCF2, NCMAP, NCOA2, NCR3LG1, NCS1, NDRG4, NDUFAF2, NDUFAF4, NEBL, NEK5, NET1, NEURL1, NEURL3, NEXN, NFATC4, NFIB, NFKBIB, NFKBIE, NFKBIZ, NHLRC4, NHS, NHSL2, NIBAN1, NID2, NIPAL4, NKD1, NLRC5, NOCT, NOL6, NOP14, NOP16, NOSTRIN, NPR1, NR2F1, NR4A2, NREP, NRG2, NRP1, NT5DC2, NT5E, NUAK2, NUDT17, NUMBL, NUPR1, NXN, NXPH4, NXT1, NYAP2, OAS1, OASL, OLFM1, OLFML3, OPTN, OSGIN1, OXTR, P2RY11, P2RY2, P4HA1, PACC1, PACSIN1, PAEP, PAK1IP1, PAQR8, PBX1, PCDH1, PCDH7, PCDHGA9, PCDHGB2, PCK1, PCK2, PCMTD1, PCSK6, PCYT2, PDE1C, PDE7A, PDGFA, PDLIM1, PDLIM5, PDZK1, PEA15, PEAR1, PECAM1, PES1, PEX11A, PEX2, PFDN2, PFKP, PGD, PGF, PGP, PHACTR2, PHC2, PHEX, PHF24, PHLDA1, PHLDA2, PHLDA3, PHLDB2, PHYHIP, PIERCE1, PIGBOS1, PIK3AP1, PIK3CB, PIM1, PIMREG, PINX1, PIR, PISD, PITX2, PKD2, PKDCC, PKIG, PLA2G4C, PLA2G7, PLA2R1, PLAAT4, PLAGL1, PLAT, PLB1, PLCB4, PLCH1, PLCXD3, PLD6, PLEKHB1, PLEKHF1, PLEKHG4, PLEKHG4B, PLEKHO1, PLIN4, PLOD2, PLPP3, PLSCR4, POLM, POLR1G, POLR2K, POLR3C, PORCN, PPFIA2, PPFIBP1, PPIF, PPM1B, PPME1, PPP1R15A, PPP1R1B, PPP1R37, PPP1R3C, PRDM16, PRDM6, PREB, PRELID3A, PREPL, PREX1, PRKAB1, PRKAR1B, PRKCA, PRKRIP1, PROCR, PROM1, PROM2, PROSER2, PRR15L, PRRG4, PRSS23, PRSS8, PSAPL1, PSAT1, PSCA, PSD3, PSG1, PSG2, PSG4, PSG5, PSG8, PTGES, PTGR2, PTGS1, PTPRG, PTPRJ, PTPRR, PTX3, PUS1, PVR, PXYLP1, RAB27B, RAB32, RAB37, RAB3IL1, RAB42, RABL3, RAD9A, RALGAPA2, RANGAP1, RAPGEF5, RARB, RARRES1, RASSF10, RASSF8, RBCK1, RBL2, RBM12B, RCBTB2, RCL1, RCN3, RDH10, RDH5, RELB, RENBP, RET, RETREG1, REXO2, REXO4, RGS2, RGS4, RIC8A, RIMKLA, RIN2, RIPOR3, ROBO1, RPL30, RPP25, RPS6KA4, RPUSD2, RRAD, RRAGC, RRAGD, RRAS2, RRP1, RRP12, RRP9, RTN1, RTN4RL2, S100A4, SAC3D1, SACK1G, SALL4, SAMD9L, SAT1, SATB2, SBSPON, SCARF1, SCARF2, SCD, SCIN, SCN3B, SCN5A, SCUBE2, SCUBE3, SDC1, SDF2L1, SEC61A1, SECTM1, SEL1L3, SELENOP, SELENOS, SEMA3A, SEMA6A, SEMA6B, SEMA7A, SERPINA1, SERPINA5, SERPINA6, SERPINE1, SERPINF1, SERTAD2, SERTAD4, SESN2, SFRP5, SGF29, SGK1, SGK2, SGMS2, SH2B3, SH2D5, SH3BGRL, SH3BGRL2, SH3BP5, SH3RF2, SH3RF3, SHC3, SHH, SHISA2, SHMT2, SHROOM3, SINHCAF, SKAP1, SLAMF7, SLC12A2, SLC15A1, SLC16A4, SLC17A9, SLC1A3, SLC22A15, SLC22A3, SLC25A19, SLC25A29, SLC25A30, SLC25A37, SLC25A38, SLC25A45, SLC25A51, SLC27A2, SLC29A4, SLC2A12, SLC2A13, SLC2A3, SLC2A5, SLC2A6, SLC35C1, SLC35F6, SLC38A4, SLC38A7, SLC3A1, SLC3A2, SLC40A1, SLC44A1, SLC44A4, SLC4A4, SLC66A1, SLC6A9, SLC7A1, SLC7A11, SLC7A7, SLC9A7, SLCO2A1, SLCO4A1, SLITRK6, SLPI, SMCR8, SMIM29, SMIM3, SMOX, SMPD3, SNAI2, SNED1, SNORC, SNTB1, SNX8, SOCS2, SOX21, SOX4, SP140, SPACA6, SPAG9, SPATA6, SPATS2L, SPIDR, SPIRE1, SPOCK1, SPP1, SPRY1, SPRY2, SPRY4, SPSB1, SPTLC2, SPTLC3, SPX, SQSTM1, SRM, SRPRB, SRPX, SRSF5, SRXN1, SSBP2, ST14, ST6GALNAC2, ST6GALNAC4, STARD8, STAU2, STC1, STC2, STEAP4, STIM2, STK39, STOM, STRA6, STRIP2, STS, STX11, SUCNR1, SULT1C2, SYNE4, SYNGR3, SYNPO, SYT12, SYTL1, SYTL2, SYTL3, SYVN1, TACC1, TACC3, TACO1, TBC1D2, TBC1D30, TBC1D8, TBL1X, TBXAS1, TCF21, TCF7L2, TCIM, TCN1, TCOF1, TENM2, TENT5B, TENT5C, TESC, TFDP2, TFPI, TGFBR3, TGM2, TGOLN2, THBD, THSD7A, TIA1, TIAM1, TIMM44, TINAG, TJP3, TLCD3A, TLNRD1, TLR4, TM4SF1, TM4SF18, TM4SF19, TM4SF5, TMC5, TMC6, TMC8, TMEM150C, TMEM151A, TMEM154, TMEM158, TMEM169, TMEM184A, TMEM198, TMEM204, TMEM245, TMEM39A, TMEM50B, TMEM67, TMEM98, TMPRSS4, TMSB4X, TMT1A, TMT1B, TMTC1, TMX4, TNFAIP3, TNFRSF11B, TNFRSF19, TNFRSF9, TNFSF10, TNFSF15, TNFSF18, TNNC1, TNS2, TOB1, TOP1, TOX, TPCN1, TPD52, TPM4, TPPP3, TRABD2B, TRAF5, TRAIP, TRERF1, TRIB2, TRIB3, TRIL, TRIM11, TRIM16, TRIM27, TRIM29, TRIM39, TRIM62, TRIM9, TRPS1, TSC22D1, TSHZ1, TSKU, TSPAN1, TSPAN12, TSPAN3, TSPYL2, TSSC4, TTC7A, TTC9, TTLL6, TUBB2A, TUBB6, TWNK, TXNDC11, TYSND1, UAP1L1, UBASH3B, UBC, UBE2S, UBIAD1, UBR5, UBXN2B, ULBP1, ULBP2, UNC13D, UPK3B, URB2, USP36, USP54, UTRN, VCAM1, VEGFA, VIPR1, VMP1, VN1R1, VPS13B, VPS18, WARS1, WDFY2, WDR25, WDR4, WDR62, WDR74, WDR81, WFDC2, WIPI1, WNK4, WNT10A, WSCD1, WWC1, WWC3, WWP1, WWTR1, XPOT, YARS1, YDJC, YTHDF1, YWHAZ, ZCCHC24, ZFAND2A, ZFP14, ZFYVE9, ZG16B, ZNF114, ZNF117, ZNF165, ZNF185, ZNF213, ZNF296, ZNF300, ZNF319, ZNF354A, ZNF598, ZNF599, ZNF618, ZNF628, ZNF704, ZNF783, ZNF787, ZNF846, ZSWIM5
